Gene lists read by software from the paper's tables and supplementary files (Rummagene). Names were converted to human gene symbols, whatever the organism studied; row order is not kept.

Genes (6): ACTB, ACTN2, MYO18B, NEBL, NPPA, NPPB
Column: 13148_2025_1876_MOESM1_ESM.xlsx-Sheet1-Target_gene

Genes (678): ABAT, ABCB1, ABRACL, ACKR1, ACTA2, ACTN2, ADA, ADAM19, ADAMTS4, ADAMTS8, ADAMTS9, ADAMTSL5, ADAP2, ADCY1, ADPRHL1, ADRA2A, ADRA2C, AIF1, AKAP11, AKAP13, AKAP6, AKAP9, AKR1C1, AKR1C3, ALDH1A2, ALMS1, ALOX5, ALOX5AP, ALPK3, ANKRD1, ANKRD2, ANPEP, AOX1, APBB1IP, APC, APOA1, APOB, APOC1, APOD, APOL1, APOL4, AQP4, ARHGAP1, ARHGAP5, ARHGAP9, ARHGEF4, ARL4C, ARMH4, ASPG, ASPN, ATF4, ATF5, ATRX, B2M, B4GALNT3, BATF, BCHE, BCL3, BDP1, BEX1, BEX2, BHLHE40, BIN1, BIRC3, BIRC6, BLTP1, BMP2K, BMP5, BMP6, BRWD1, C10orf71, C11orf96, C17orf107, C1QA, C1QB, C1QC, C1QL1, C1R, C1RL, C1orf162, C1orf54, C2, C2CD4B, C3, C3AR1, C6, CA11, CA3, CACNA2D1, CADPS2, CALCRL, CARD16, CASQ1, CASQ2, CASZ1, CCDC141, CCL18, CCL19, CCL2, CCR1, CD14, CD163, CD209, CD248, CD300A, CD40, CD52, CD53, CD79B, CD86, CDH2, CDKL5, CDKN3, CDO1, CEMIP2, CEP290, CEP350, CFD, CFI, CHD9, CHI3L1, CHRNE, CKS2, CLDN11, CLDN5, CLEC4G, CLEC7A, CLIC5, CMTM5, CMTM7, CMYA5, CNR1, COL12A1, COL16A1, COL21A1, COL8A1, COLQ, COPS9, CORIN, CORO1A, COTL1, CPEB4, CPLANE1, CPM, CPNE5, CPVL, CREB5, CRISPLD2, CRTAC1, CRYBG3, CRYM, CSF2RB, CSF3R, CSRP2, CTF1, CTNNA3, CTSC, CTSS, CXCL14, CXCL2, CXCL9, CYBA, CYBB, CYP2J2, CYTH4, DDIT4L, DENND2D, DGKH, DHCR24, DHRS9, DIO2, DKK3, DLL4, DMD, DNAAF3, DNAJB5, DNAJC12, DNER, DOC2B, DOCK2, DOK2, DOK3, DOK5, DOP1A, DRAM1, DSC1, DST, DUSP23, DUSP4, DUSP8, DYNLT5, E2F8, EGR1, ELANE, EMB, EMILIN2, EMILIN3, ENAM, ENTREP2, EPB41L3, EPHA7, ERBB4, ETNPPL, EVI2A, EVI2B, EYA4, F13A1, F2R, F2RL2, F3, FAM110D, FAM162B, FAM167B, FAM78B, FAT1, FAT4, FBXO2, FCER1G, FCGBP, FCGR1A, FCGR2A, FCGR2B, FCGR3A, FERMT3, FGD2, FGFR2, FGR, FHL2, FHOD3, FIBIN, FILIP1, FKBP1C, FLNC, FNDC1, FOS, FOSB, FPR1, FREM1, FRZB, FSTL3, FTL, FXYD1, G6PD, GBGT1, GBP2, GCA, GIMAP2, GJD2, GMFG, GNA15, GOLGA4, GPATCH2L, GPER1, GPR22, GPR27, GPR4, GPRIN3, GPSM2, GPT2, GRIA1, GRIK2, GRIN2A, GXYLT2, HAND1, HAVCR2, HCK, HCLS1, HCN2, HEYL, HHEX, HK2, HK3, HLA-DMB, HLA-DOA, HLA-DPA1, HLA-DPB1, HLA-DRA, HLX, HMCN1, HMOX1, HOGA1, HOXB2, HOXB3, HOXB4, HRCT1, HSPA2, HSPA6, HTATIP2, ICAM1, IER2, IGFBP2, IGFBP4, IGSF1, IGSF6, IL15RA, IL18BP, ILDR2, INSIG1, IRF1, IRS2, IRX3, ISM1, ITGAM, ITGB2, JAK3, JCHAIN, JUNB, KCNE3, KCNJ2, KCNJ4, KCNK3, KIF21A, KLF12, LAIR1, LAMA2, LAMC2, LAPTM5, LBHD1, LCN12, LCP1, LDHA, LILRA6, LILRB3, LIMCH1, LMNB1, LMO2, LMOD1, LOXL1, LRP4, LRRC25, LRRC38, LRRC4B, LRRN2, LTBP1, LTBP2, LTBP4, LY86, LY96, LYVE1, LYZ, MACF1, MAFB, MAFK, MAP3K8, MAP4, MARCKSL1, MARCO, MBNL3, MERTK, MGA, MICAL1, MID1IP1, MILR1, MKLN1, MMP9, MOXD1, MRC1, MRGPRF, MS4A4A, MS4A6A, MS4A7, MSMO1, MSR1, MSX1, MT1M, MT2A, MTCL1, MTHFD2, MYCBP2, MYH7, MYLK, MYO18B, MYO1F, MYO7A, MYOM1, MYOM2, MYOZ1, MYPN, N4BP3, NBEA, NBEAL1, NCF1, NCF2, NCF4, NCKAP1L, NEB, NEBL, NES, NF1, NHSL1, NMNAT2, NMRK2, NMUR1, NNMT, NPIPB15, NPL, NPPA, NPPB, NPR3, NQO1, NRAP, NRARP, NRROS, NT5DC2, NTN1, NTNG2, NXPH4, OBSCN, OCIAD2, OLFM1, OLFML2B, OMD, OSMR, OTULINL, OXCT1, P3H2, PACRG, PACSIN3, PAFAH1B3, PAIP2B, PAK1, PAMR1, PARD6A, PCDH9, PCDHGA3, PCED1B, PCK2, PCOLCE2, PDE1C, PDE3A, PDE9A, PDK3, PDK4, PDZD2, PECAM1, PGAP1, PGD, PGF, PGR, PHGDH, PHIP, PHLDA1, PHLDB2, PIK3AP1, PILRA, PIM1, PLA2G2A, PLAAT4, PLCE1, PLCL1, PLEK, PLEKHA6, PLEKHH2, PLIN2, PLTP, PLVAP, PLXDC2, PNP, POMC, PPARG, PPDPF, PPL, PPM1E, PRKAA2, PRRX1, PRUNE2, PSAT1, PSD3, PSMB8, PSMB9, PSTPIP2, PTAFR, PTGFR, PTPN14, PTPN21, PTPN4, PTPN6, PURA, PXDNL, PYCARD, PYGL, RAB27A, RAB32, RAB42, RAC2, RANBP2, RARRES1, RASAL2, RASD2, RASL11A, RASL11B, RASSF2, RBM20, RBP5, RCC1, RCN1, RELN, RERGL, RGS10, RGS16, RGS19, RGS9BP, RHBDF2, RHCG, RHOU, RICTOR, RNASE6, RNF175, ROBO3, ROR1, ROR2, RORA, RPL17, RPL22L1, RPL27, RPL39, RPS12, RPS14, RPS15A, RPS18, RPS21, RPS29, RPS3A, RPS5, RPS6KA1, RPS7, RYR2, S100A12, S100A13, S100A4, S100A8, S100A9, SAA1, SACS, SAMD11, SAMD4A, SAMHD1, SASH3, SBSPON, SCN2B, SCN7A, SCX, SECTM1, SELP, SEMA5A, SEMA6B, SEMA7A, SERPINA1, SERPINF2, SFRP4, SGCD, SH2B2, SH3TC1, SHD, SHMT1, SHOX2, SIGLEC1, SIGLEC9, SKAP2, SLA, SLC11A1, SLC16A12, SLC16A3, SLC16A7, SLC1A3, SLC1A5, SLC25A34, SLC2A12, SLC2A3, SLC2A6, SLC30A3, SLC38A3, SLC50A1, SLC5A1, SLC7A7, SLC8A1, SLC9A1, SLCO4A1, SLN, SMG1, SMTNL2, SMYD2, SNAI1, SNCG, SNRPG, SNX10, SOCS3, SORBS2, SOX9, SPI1, SPNS2, SPP1, SREBF1, SRGN, SSC5D, ST8SIA5, STAT4, STEAP1, STK38L, STUM, SUSD2, SVIL, SYDE2, SYK, SYNE1, SYNPO2L, TACC2, TANC1, TAOK1, TAP1, TBX18, TBX20, TBXAS1, TCEAL2, TENM2, THEMIS2, THSD4, THY1, TIPE2, TK1, TKT, TLCD2, TLR2, TM4SF18, TMEM178B, TMEM182, TMEM229B, TMEM255B, TMEM37, TMEM38A, TMEM54, TMEM71, TMSB10, TNFRSF10D, TNFRSF12A, TNFSF13B, TNIK, TNNI3, TNNT3, TNXB, TPST1, TRIM55, TTN, TTYH3, TUBA3E, TYRO3, TYROBP, UBN2, UBR3, UGCG, UQCC3, USP11, USP34, USP47, VAMP5, VAMP8, VAV1, VCAN, VNN2, VPS13A, VPS13C, VSIG4, VTN, WAS, WASF1, WEE1, WNT11, XIRP1, XIRP2, XPR1, ZBTB37, ZC3H12A, ZDBF2, ZMAT1, ZNF385A, ZNF385B, ZNF704, ZNF805
Column: 13148_2025_1876_MOESM2_ESM.xlsx-Sheet1-Gene_symbol

Genes (1733): AAMDC, AANAT, ABCA7, ABCD3, ABHD17A, ABL2, ABR, ACACA, ACAN, ACAP1, ACKR2, ACKR3, ACSS1, ACTN1, ACTN2, ACTN4, ACTR3, ACVRL1, ADA2, ADAM12, ADAMTS7, ADAMTS9, ADAMTSL3, ADAMTSL4, ADAP1, ADARB1, ADARB2, ADCY3, ADCY4, ADCY9, ADD3, ADGRA2, ADGRA3, ADGRB2, ADGRG1, ADGRL1, ADRB1, ADSS1, AFDN, AGAP2, AGAP3, AGPAT2, AGPAT3, AGRN, AHCTF1, AIF1L, AIFM3, AIRE, AJAP1, AK4, AK5, AKT2, ALDH3B1, ALDOA, ALKAL1, ALKAL2, ALOX12B, ALX1, AMIGO2, AMZ1, ANGPTL2, ANK1, ANKDD1B, ANKH, ANKMY1, ANKRD11, ANKRD13B, ANKRD20A1, ANKRD28, ANKRD9, ANKUB1, ANO10, ANP32A, ANXA4, AOPEP, AP1M2, AP2A1, APBB2, APC2, APOL6, APOOL, AQP1, ARHGAP22, ARHGAP23, ARHGAP25, ARHGAP27, ARHGAP29, ARHGAP39, ARHGAP4, ARHGAP45, ARHGAP8, ARHGAP9, ARHGDIA, ARHGEF1, ARHGEF10, ARHGEF11, ARHGEF16, ARHGEF17, ARHGEF25, ARHGEF4, ARID3C, ARK2C, ARL4C, ARL5C, ARL9, ARNT2, ARPC3, ARVCF, ASAP2, ASCC2, ASCL1, ASH1L, ASPG, ASPSCR1, ASXL1, ATG9B, ATN1, ATOH8, ATP10B, ATP11A, ATP13A3, ATP2A2, ATP2A3, ATP5F1D, ATP5MJ, ATP9A, ATP9B, ATXN7L1, ATXN7L2, AURKC, AUTS2, AXIN1, AXL, B4GALT2, B4GALT5, B4GAT1, BACH1, BAG3, BAHCC1, BAIAP2L1, BAIAP3, BATF3, BBX, BCAP31, BCAT1, BCL2A1, BCL3, BCL7C, BCL9, BCL9L, BCOR, BCORL1, BEAN1, BEGAIN, BEND3, BEND7, BHLHA9, BICDL2, BIN2, BIN3, BLCAP, BLVRB, BMP1, BMP4, BOP1, BRD1, BRD2, BRF1, BRI3BP, BRICD5, BRSK2, BTBD1, BTBD19, BTBD7, C10orf67, C11orf58, C13orf42, C17orf107, C17orf114, C19orf12, C1QTNF12, C1QTNF8, C1QTNF9, C1RL, C1orf21, C2CD2, C8orf33, C8orf82, CA8, CABP4, CACNA1C, CACNA1D, CACNA1H, CACNA2D4, CACUL1, CADPS, CAMK2B, CAMK2N1, CANT1, CAPN10, CAPN12, CAPN14, CAPRIN2, CARD10, CARD14, CARMIL2, CARS2, CASKIN1, CASZ1, CATSPERQ, CATSPERZ, CBARP, CBFA2T3, CBX4, CBX8, CC2D2B, CCDC106, CCDC12, CCDC120, CCDC125, CCDC40, CCDC57, CCDC62, CCDC68, CCDC88C, CCDC92, CCN4, CCND1, CCNI, CD163L1, CD200, CD226, CD24, CD276, CD300LB, CD37, CD6, CD8B, CDC25B, CDC42BPB, CDC42SE1, CDC73, CDCA2, CDCA5, CDH11, CDH2, CDH22, CDH4, CDH8, CDIN1, CDK14, CDKL5, CDKN3, CDX1, CDX4, CELF2, CELF4, CELSR1, CENPP, CEP104, CEP135, CEP152, CEP72, CERS1, CERS2, CERS4, CFAP100, CFAP44, CFAP52, CFAP61, CFAP77, CFLAR, CGB1, CHCHD7, CHD1, CHD3, CHD7, CHD9, CHLSN, CHRD, CHRDL2, CHST13, CHST8, CIAO2B, CIBAR2, CIRBP, CISD3, CIT, CKB, CKMT2, CLBA1, CLCN5, CLCNKA, CLCNKB, CLDN18, CLEC2L, CLEC7A, CLIC3, CLMB, CLMP, CLN8, CLPTM1, CLSTN1, CLTCL1, CMIP, CNIH2, CNKSR3, CNN3, CNPPD1, CNR1, CNTN4, CNTN5, CNTNAP3B, COBL, COL1A1, COL24A1, COL6A2, COL9A3, CORO1C, CORO2A, COX4I2, CPEB2, CPNE7, CPSF4, CPT1B, CRACDL, CRACR2B, CRAMP1, CREBRF, CRIM1, CRIP2, CRISP2, CRLF1, CRTC3, CSNK1E, CSNK1G2, CSTB, CTBP1, CTBP2, CTF1, CTIF, CTSB, CXCL12, CXXC5, CYBA, CYP26C1, CYP2W1, CYP4F11, CYP4V2, CYSRT1, CYTH3, DAB1, DAB2IP, DAPK1, DAZAP1, DBNDD1, DCAF12L2, DCAF4, DCTN1, DCUN1D1, DDR1, DDX11, DDX25, DDX3X, DECR2, DENND2B, DENND3, DGKA, DGKD, DGKQ, DGKZ, DGLUCY, DHRS12, DIP2A, DIRAS1, DIRAS3, DIXDC1, DKK3, DLGAP1, DLGAP2, DLK1, DLL4, DLX3, DLX5, DMPK, DMTN, DNAH17, DNAH2, DNAJA4, DNAJB6, DNAJB8, DNAJC17, DNALI1, DNASE1L1, DOC2B, DOK7, DPP6, DPP7, DRC4, DRC8, DRD5, DSG2, DTX1, DTYMK, DUSP7, DYNC2I2, DYNLT2B, DYSF, EBF1, EBF3, EBF4, ECE1, ECI1, EEIG1, EFNA1, EFNA4, EFNA4-EFNA3, EFNB3, EFS, EGFL7, EGLN1, EGLN2, EGLN3, EGR1, EHBP1L1, EHD3, EHHADH, EHMT1, EID3, EIF2AK4, EIF4E, EIF4E1B, EIF4ENIF1, EIF5A, ELAVL1, ELAVL2, ELF2, ELK3, ELL, ELMO1, ELMO3, EMC4, EMD, EME2, EML2, EML6, EMP3, EN1, EN2, ENAH, ENGASE, ENPEP, ENTPD6, EP400, EPB41L1, EPHB4, EPHB6, EPPK1, EPS15L1, ERBIN, ERC2, ERF, ERFE, ERGIC1, ERICH1, ESPN, ESRRA, ESRRG, ESX1, ETNK1, ETNPPL, ETS2, ETV1, EVA1A, EVX1, EXD3, EXOC3, EXOSC10, EXTL3, EZR, FAM110B, FAM120A, FAM120AOS, FAM120B, FAM131B, FAM149A, FAM168A, FAM174C, FAM178B, FAM199X, FAM20C, FAM217B, FAM228A, FAM240C, FAM47E, FAM53A, FANK1, FARP1, FASN, FASTK, FAXDC2, FBN3, FBRSL1, FBXL14, FBXL16, FBXO41, FCHSD2, FDFT1, FES, FFAR2, FGF12, FGF3, FGF8, FGFRL1, FHAD1, FHL1, FIBCD1, FIZ1, FKBP2, FKBP4, FKBP8, FLI1, FLII, FLNA, FLNB, FLT4, FMNL1, FMR1, FNBP1, FNDC3A, FNDC3B, FOXF2, FOXG1, FOXJ3, FOXL3, FOXN3, FOXO6, FOXP2, FPGS, FRMD1, FRMD4A, FRS3, FSTL1, FSTL3, FTO, FXYD7, GAL3ST1, GAREM1, GAREM2, GART, GAS2L1, GATA2, GATA3, GATA5, GATB, GCNT2, GCSAML, GDPD5, GFAP, GHRL, GIPC1, GIT1, GJB6, GJC1, GJC2, GKAP1, GLIS1, GLUD1, GMPPA, GNA11, GNAO1, GNAQ, GNAS, GNAZ, GNB1, GNB2, GNG5B, GOLGA8A, GPAT4, GPC3, GPM6B, GPR12, GPR146, GPR153, GPR162, GPR75, GPRC5C, GPSM1, GPT, GPX4, GRAMD1B, GRAMD2A, GRB10, GRHL3, GRID2IP, GRIFIN, GRIK4, GRIN1, GRINA, GRIP1, GRIP2, GRK3, GRK6, GSE1, GSS, GSTZ1, GTF3C2, GVQW3, GXYLT2, H2AC8, H4C6, HACD2, HAND2, HAPSTR2, HDAC4, HDDC3, HDGF, HDHD5, HELZ2, HEXD, HGSNAT, HIF3A, HIGD2B, HLA-B, HLA-DMA, HLA-DPA1, HLA-DPB1, HLX, HMG20B, HMGA1, HMGB3, HNRNPH1, HNRNPL, HNRNPU, HOMER1, HOXA10, HOXA2, HOXA3, HOXA4, HOXA5, HOXA6, HOXA7, HOXA9, HOXB1, HOXB3, HOXB4, HOXB5, HOXB6, HOXB7, HOXD3, HPSE2, HR, HRH2, HSBP1L1, HSD17B1, HSPG2, HYOU1, IBA57, ICAM3, ICAM5, ID2, IDH1, IER3, IFFO1, IFNAR2, IFNAR2-IL10RB, IFT140, IFT25, IGDCC4, IGF1R, IGF2, IHO1, IL13RA1, IL16, IL20RA, IL34, IL36R, IL6R, ILKAP, ING1, INHBB, INPP1, INPP5A, INPP5D, INPP5F, INSRR, INTS9, IP6K2, IRAG1, IRF7, IRS1, IRX3, IST1, ISYNA1, ITGB4, ITPK1, JAG1, JAG2, JARID2, JDP2, JOSD2, KALRN, KANK3, KASH5, KAT2B, KAZN, KCMF1, KCNA5, KCNAB2, KCNAB3, KCNG1, KCNH2, KCNIP3, KCNJ11, KCNJ4, KCNK3, KCNK4, KCNK7, KCNN1, KCNQ1, KCNQ2, KCNQ4, KCNS2, KCTD11, KCTD12, KCTD9, KDM3A, KDM4C, KHDRBS3, KIAA0319, KIAA0930, KIF13A, KIF1A, KIF21A, KIF25, KIF26A, KIF2C, KIFC2, KIFC3, KLF10, KLF11, KLF13, KLF16, KLHDC4, KLHDC7B, KLHDC8A, KLHL17, KLHL21, KLHL24, KLHL36, KLK2, KLK6, KMT2A, KMT2C, KRABD3, KRTCAP3, KSR1, L3MBTL1, LAD1, LARGE2, LARP4B, LARP6, LBX2, LCK, LCN10, LCN12, LDLRAD4, LEMD1, LFNG, LGALS3, LGALS3BP, LGI4, LGR6, LHFPL2, LHPP, LHX2, LHX6, LILRA4, LIMCH1, LIMD1, LIMD2, LIME1, LIMK1, LIMS2, LITAF, LMF1, LMTK1, LMX1B, LOC102724023, LOC102724159, LOC122513141, LPAR2, LPIN1, LRAT, LRIT1, LRP5, LRRC14, LRRC14B, LRRC41, LRRC42, LRRC4B, LRRC51, LRRC55, LRRC74B, LRRC8A, LRTOMT, LSP1, LTBP1, LTF, LYN, LYPD8, MAB21L2, MACF1, MAD1L1, MAD2L2, MAFK, MAG, MAL2, MAMDC4, MAMSTR, MAN1C1, MAN2B1, MAOB, MAP1B, MAP2, MAP3K10, MAP3K11, MAP3K14, MAP7D1, MAP7D2, MAPK13, MAPK8, MAPK9, MAPRE2, MARCHF1, MARCHF10, MARCHF8, MARCKSL1, MARS1, MASP1, MATN1, MAZ, MBD1, MBD3, MBP, MBTPS1, MCF2L, MCF2L2, MDFI, MDGA1, MDK, MECOM, MECP2, MED14, MED24, MED26, MEF2A, MEIS1, MEIS2, MEIS3, MEP1A, MERTK, MEST, METRNL, METTL21A, MEX3B, MEX3D, MFGE8, MFHAS1, MFNG, MGAT1, MGAT4A, MGAT4B, MGLL, MGRN1, MIB2, MICAL3, MIDN, MIER2, MIMS2, MISP3, MKNK2, MLLT1, MLX, MMEL1, MMP17, MMP2, MMP23B, MMRN2, MMS19, MN1, MNT, MORC4, MORF4L1, MPG, MPL, MPPE1, MPPED2, MPST, MRI1, MROH1, MRPL11, MRPL14, MRPL28, MRPS24, MRPS35, MRPS6, MRTFA, MSANTD3, MSI1, MSL1, MSL2, MSX1, MTA1, MTA2, MTA3, MTCL1, MTNR1B, MTSS2, MTURN, MUC2, MUC21, MUTYH, MXRA7, MYH14, MYH7B, MYH9, MYL12B, MYL5, MYL9, MYLK2, MYO15A, MYO18B, MYO19, MYO1C, MYOM2, N4BP1, N4BP2, NAA10, NAA35, NAAA, NACAD, NADK, NAGK, NAMPT, NANOS1, NAP1L5, NAPRT, NAV1, NCOA1, NCOR2, NDUFAF5, NDUFS2, NDUFS8, NEBL, NECAB3, NECTIN3, NELFA, NELFCD, NEMP1, NENF, NEURL1, NFATC1, NFATC2, NFE2L1, NFIA, NFIC, NFIL3, NFIX, NFKBID, NFKBIZ, NFRKB, NGEF, NGLY1, NHSL1, NIBAN2, NINJ2, NIPA1, NKD2, NLRC4, NME3, NME4, NMRK1, NOC2L, NOD1, NOD2, NOG, NOL4, NOTCH3, NPAS2, NPAS4, NPM1, NPPA, NPPB, NPPC, NPR2, NR2F2, NR3C1, NR3C2, NR4A1, NR4A3, NR5A1, NREP, NRN1L, NRXN2, NSD1, NSG1, NSMF, NT5DC2, NT5DC4, NTF3, NTN3, NTNG1, NTNG2, NTRK1, NUDT1, NUDT10, NUDT14, NUMA1, NUMBL, NUP210, NWD2, ODAD1, OLFM2, OPRL1, OR11L1, OR56A3, OSBPL11, OSTF1, OTUD7A, OTX1, P4HA3, PACRG, PACS2, PALM, PALM3, PANK4, PAOX, PAPSS2, PARP10, PAX2, PAX3, PAX8, PBX2, PBX3, PCARE, PCBP3, PCBP4, PCDH19, PCED1B, PCGF3, PCID2, PCOLCE, PDCD11, PDE10A, PDE2A, PDE4DIP, PDE9A, PDGFA, PDIA2, PDIK1L, PDS5A, PDXK, PDZD4, PECAM1, PELI3, PFAS, PFKFB3, PFKP, PFN2, PGAM1, PGAP6, PGK1, PGPEP1L, PGRMC1, PGS1, PHACTR1, PHACTR2, PHF10, PHF13, PHF19, PHF2, PHF21B, PHGDH, PHKA2, PHLDB1, PHOX2A, PHPT1, PHYHD1, PIGQ, PIKFYVE, PIM1, PIP4K2B, PIP5KL1, PITX2, PIWIL1, PIWIL2, PJVK, PKD1, PKM, PKP2, PKP3, PLAAT1, PLAG1, PLAT, PLCB2, PLCD3, PLCXD1, PLD2, PLD5, PLD6, PLEKHA7, PLEKHF1, PLEKHG1, PLEKHG5, PLEKHG6, PLIN4, PLPPR5, PLXNB1, PNCK, PNMA3, PNMA8B, PNPLA7, POFUT2, POGLUT3, POLDIP3, POLR2B, POLR2F, POMT1, POMT2, PORCN, POTEJ, POU3F1, PPDPF, PPL, PPM1A, PPP1R12C, PPP1R13B, PPP1R14B, PPP1R14C, PPP1R15A, PPP1R26, PPP1R37, PPP1R3E, PPP1R3F, PPP2R2D, PPP2R3B, PPP3CA, PPP4R1, PPP4R4, PRAME, PRCD, PRDM16, PRDM6, PRDM7, PRDM8, PRICKLE4, PRIM2, PRIMA1, PRKAR1A, PRKAR1B, PRKAR2B, PRKCQ, PRKCZ, PRKD2, PRKRA, PRKX, PROM1, PRPF40B, PRR13, PRR5, PRR5L, PRRG3, PRSS41, PRSS8, PRTFDC1, PSD, PSD2, PSD3, PSMA7, PSMD13, PSTPIP1, PTGFRN, PTHLH, PTP4A3, PTPA, PTPDC1, PTPN11, PTPN6, PTPRT, PTRH1, PTTG1IP, PUS3, PWWP2B, PWWP3A, PXDN, PYGO1, QKI, QPRT, QSER1, RAB11FIP1, RAB11FIP4, RAB1A, RAB1B, RAB35, RAB43, RABL6, RAD21, RALB, RALGPS1, RALY, RAMP1, RANBP3, RAP1GAP, RAPGEF4, RAPH1, RARG, RARRES1, RASAL3, RASGEF1A, RASGEF1C, RASSF5, RAVER1, RBBP7, RBFOX1, RBM38, RBM47, RBMX, RBMXL2, RBPJ, RBPJL, RDH13, RDH5, RECQL4, RERE, RETREG2, REV1, REV3L, RFPL2, RFX4, RGL2, RGPD2, RGS12, RGS14, RGS3, RHBDF1, RIBC2, RILPL1, RIMS1, RIMS4, RIN1, RIN3, RIPPLY3, RND2, RNF157, RNF166, RNF183, RNF208, RNF213, RNF215, RNF32, RNH1, ROCK2, RORA, RPH3AL, RPL6, RPS21, RPS6KA6, RPS6KL1, RRP12, RSRC1, RTN4RL1, RTP4, RUNX3, RUVBL2, RXRA, S100A16, S100A2, SAFB2, SAMD14, SARM1, SBF2, SBK1, SBK3, SBNO2, SCARB1, SCARF1, SCARF2, SCLY, SCMH1, SCN4A, SCN4B, SCNN1A, SCNN1D, SCUBE1, SCUBE3, SCX, SDC1, SDC3, SDF4, SEC14L1, SELENOW, SEMA3F, SEMA4B, SEMA4C, SEMA5A, SEMA5B, SEMA6C, SENP3, SEPTIN9, SERPINB6, SESTD1, SEZ6L, SF1, SFMBT1, SFRP2, SGIP1, SGTA, SH2D3C, SH3BP2, SH3PXD2A, SH3TC1, SHANK2, SHARPIN, SHB, SHC2, SHLD2, SHOX2, SHROOM1, SIPA1L1, SIRT3, SKAP2, SKI, SKIL, SLC12A4, SLC12A8, SLC13A5, SLC16A3, SLC16A5, SLC17A5, SLC19A1, SLC1A2, SLC22A23, SLC23A2, SLC25A2, SLC25A29, SLC25A6, SLC27A1, SLC29A1, SLC2A10, SLC2A11, SLC34A1, SLC34A3, SLC38A3, SLC39A13, SLC39A14, SLC39A4, SLC4A3, SLC52A2, SLC5A3, SLC5A6, SLC5A7, SLC66A2, SLC6A12, SLC6A18, SLC6A3, SLC6A8, SLC7A10, SLC7A2, SLC7A7, SLC7A9, SLC9A2, SLC9A6, SLC9A7, SLCO2A1, SLFN12L, SLFN13, SLITRK4, SLURP2, SMAD3, SMAD7, SMAD9, SMAP2, SMG6, SMIM10L2B, SMIM24, SMIM41, SMO, SNAP91, SNAPC2, SNCB, SNED1, SNW1, SNX6, SNX7, SOBP, SOCS2, SORBS1, SORBS3, SOX18, SOX7, SOX8, SP3, SPACA1, SPAST, SPATA2, SPATA32, SPEF2, SPEG, SPESP1, SPG7, SPIDR, SPON2, SPRY1, SPRY4, SPSB1, SPTB, SPTBN1, SPTBN4, SPTSSA, SQSTM1, SRC, SRCIN1, SRL, SRP9, SRPK3, SRR, SS18L1, SSBP2, SSBP3, SSBP4, SSH1, SSH3, SSU72, ST3GAL4, ST6GALNAC6, STAB1, STARD10, STAT5B, STAU2, STC2, STK11, STK32C, STOX1, STPG3, STRN4, STX1A, STX1B, STX8, STXBP1, STXBP6, SUN1, SUN2, SUSD4, SVOPL, SYCE1, SYCE1L, SYCP2, SYDE1, SYDE2, SYMPK, SYN1, SYN2, SYNCRIP, SYNDIG1L, SYNE3, SYNGAP1, SYNJ2, SYNRG, SYPL2, SYT15B, SYT3, SYT5, SYT7, SYTL1, SYTL2, TACC1, TACC2, TADA2A, TADA2B, TAF15, TAF4, TAFAZZIN, TAGLN, TBC1D1, TBC1D10A, TBC1D14, TBC1D24, TBC1D2B, TBCD, TBX18, TBX3, TBX4, TBX5, TCEA2, TCERG1L, TCF23, TCF3, TCF7L2, TCHP, TCIRG1, TCL1A, TCP11, TDRD12, TDRD3, TDRD9, TDRP, TEAD1, TECPR1, TECR, TEF, TENM2, TENM3, TENT4A, TERF2, TERT, TET3, TFDP1, TGIF2, TGIF2-RAB5IF, TGM2, TGM3, THAP12, THBS1, THPO, THRA, TIPE1, TJP1, TLCD3A, TLE2, TLE5, TLK2, TMBIM1, TMC6, TMCC1, TMEM108, TMEM121, TMEM125, TMEM132D, TMEM150B, TMEM170B, TMEM175, TMEM200B, TMEM200C, TMEM201, TMEM204, TMEM219, TMEM244, TMEM255B, TMEM37, TMEM40, TMEM47, TMEM54, TMEM59L, TMEM63B, TMEM74B, TMEM88, TMEM92, TMEM94, TMPO, TMPRSS9, TMSB15B, TMSB4Y, TNFAIP2, TNFRSF6B, TNFSF12, TNFSF12-TNFSF13, TNK2, TNNT3, TNRC6C, TNS1, TOE1, TONSL, TOR4A, TPD52, TPPP, TPRG1, TPRG1L, TPRN, TPST2, TRABD, TRAF3, TRAK1, TRAK2, TRAPPC10, TRAPPC12, TRIM3, TRIM47, TRIM5, TRIO, TRIOBP, TRPC3, TRPM2, TRPM4, TSC2, TSC22D1, TSPAN15, TSPAN31, TSPAN4, TSPAN9, TSSC4, TST, TTC39C, TTF1, TTLL12, TTLL4, TTLL8, TUT1, TWIST1, TWIST2, UBE2E1, UBE2E2, UBE2O, UBE4B, UBTF, UBXN6, UBXN8, UCK2, UCP2, UHRF2, UNC45A, UNC79, UNC93A, UPF3A, UQCC5, URGCP, URGCP-MRPS24, UTP6, UTS2B, UXS1, VAC14, VAMP3, VANGL2, VAPA, VASH1, VAT1, VAV3, VCF2, VGLL4, VILL, VKORC1, VLDLR, VPS26C, VPS28, VPS35L, VPS9D1, VSTM4, VWA1, WAC, WDR90, WDR97, WIF1, WIZ, WNT10A, WNT3A, WNT4, WNT5A, WNT6, WNT7B, WSCD1, WT1, WTIP, WWC3, WWP2, XPO1, XPO6, XRCC3, XXYLT1, XYLT2, YAP1, YBX2, ZBTB12, ZBTB18, ZBTB35, ZBTB38, ZBTB46, ZBTB47, ZBTB7A, ZC3H12C, ZC3H7A, ZCCHC18, ZCCHC24, ZDHHC1, ZDHHC14, ZDHHC8, ZDHHC9, ZFAND6, ZFP57, ZFPL1, ZFPM1, ZFTA, ZFTRAF1, ZFX, ZFY, ZFYVE19, ZMIZ2, ZMYND11, ZMYND19, ZNF148, ZNF236, ZNF276, ZNF28, ZNF282, ZNF316, ZNF331, ZNF335, ZNF385A, ZNF385C, ZNF395, ZNF423, ZNF462, ZNF467, ZNF468, ZNF513, ZNF524, ZNF532, ZNF566, ZNF600, ZNF618, ZNF638, ZNF664, ZNF696, ZNF70, ZNF714, ZNF768, ZNF821, ZNF839, ZNF84, ZNF875, ZNRF1, ZSCAN1, ZSCAN10, ZXDC
Column: 13148_2025_1876_MOESM3_ESM.xlsx-Sheet1-regionID

Paper: PMC12036135 (part 1 of 2)
